Paper: PMC6420656
Source: Rummagene, which extracts columns of genes from supplementary tables. Genes are given as human symbols even where the study used another organism, and not in the table's order.

Column: 41398_2019_451_MOESM2_ESM.xlsx-ST1-SUPPLEMENTARY_TABLE_1_-_TOP_GENES_DRUGGABILITY_TIER_1; 41398_2019_451_MOESM2_ESM.xlsx-ST1-Unnamed_5
Caption: annotated results based on druggability (cf. “Definition of the druggable genome”). A total of 2**1**  Supplementary Tables 1-6
Genes (117): ABCC2 ABHD16A ACVR1B ALDH3B2 ANKK1 ATP1A3 AURKB BCHE CACNA1H CACNA2D1 CAMK1D CAMK2D CAMK2G CD14 CD5 CDK4 CHRM2 CHRM3 CHRNB2 CHST4 CLCN2 CTSK CYP17A1 CYP27B1 CYP3A4 CYP3A5 CYP3A7 CYP7B1 DDC DHODH DRD2 DYRK1B EPHA10 EPHB6 ERBB4 ESR1 ESR2 ESRRA FGFR1 FGFR3 FKBP1B FSHR GABBR1 GABRA1 GABRA2 GABRA6 GABRG3 GHR GLP2R GPD2 GPX1 GRIA1 GRIK5 GRM5 GRM8 GSK3A GSS H1-1 H1-5 HBEGF HDAC10 HDAC4 HLA-DRB1 HRH1 HTR1D HTR3B IFNGR2 IGF1R IL1R1 IL1R2 IL2 IMPDH2 INSR KCNQ4 KEAP1 KMT2A LAMA2 LAMB2 LINGO1 LRRK2 LTA LTB MAP3K2 MAPK11 MAPK12 MARK2 MARK3 NCOR2 NPC1 NQO1 NTRK2 P4HTM PDE4B PIGF PPIB PPID PRKCB PSEN1 PTGER3 RTN4 SHBG SIK3 SLC44A4 STK24 STK33 TAAR1 TAOK1 TAOK3 TNF TNKS2 TOP1 TP53 TYR UGCG VAMP2 VEGFB VRK2

Column: 41398_2019_451_MOESM2_ESM.xlsx-ST2-SUPPLEMENTARY_TABLE_2_-_TOP_GENES_DRUGGABILITY_TIERS_2_AND_3
Caption: annotated results based on druggability (cf. “Definition of the druggable genome”). A total of 2**1**  Supplementary Tables 1-6
Genes (199): ACACB ACP2 ADAMTS3 ADK AHCY APOA1 ATP1B2 ATP2A2 ATP2C2 BAD BPNT1 BTN1A1 BTN3A1 BTN3A2 BTN3A3 C2 C4A C5AR1 C6orf15 CACNA1E CACNG2 CARM1 CARTPT CCL5 CCL8 CD302 CDC25C CDH13 CDK14 CDK17 CFHR1 CFHR3 CHADL CHRD CNGA3 CNGA4 COL28A1 COL8A2 CRB1 CYP21A2 DAG1 DKK4 DNMT3B DPP6 EDEM2 EFNA5 EFNB3 EHMT2 EIF2AK3 EMILIN3 ENC1 ENOX1 EP300 EPX ESRRG EYS FCN1 FEN1 FES FGL2 FKBP2 FKBP9 FOS FURIN GFM1 GFRA3 GGT7 GLIPR1L1 GPC5 GPC6 GPR26 GPR27 GPR37 GPR85 GRM7 GUSB H3C1 H3C10 H3C11 H3C12 H3C2 H3C4 H3C6 H4C1 H4C11 H4C12 H4C13 H4C2 H4C4 H4C5 H4C8 H4C9 HAS3 HASPIN HFE HLA-B HMOX1 HP HSPA1A HSPA1B HSPA5 HSPD1 HSPH1 IK IL21 IMPG2 ISG15 ITPR3 KAT2B KCNB1 KCNG3 KCNK16 KCNK4 KDM1A KITLG KLHL29 KLHL32 KMO LAMP1 LCN1 LIMK1 LPO LRRN1 LTBP2 LY75 MAS1L MCHR1 MMP24 MPIG6B MR1 MUC5B NCR3 NEGR1 NEK6 NEU1 NOX4 NPFFR1 NPY2R NR1H3 NR4A2 NRBP1 NTM OLFM4 OPN3 OR11A1 OR14J1 OR2H2 OTOA OXER1 OXGR1 P2RX4 P2RX5 P2RX7 PCDHA2 PCSK5 PDIA6 PIP4K2C PLA2G1B PLAU PLXNB1 PPIF PPME1 PROC PROZ PSMB7 PTPN1 PTPRG PXDNL RAB35 RAD51 RAPGEF4 REG3A REV3L RPS6KL1 RSPO1 SCG3 SENP6 SERPING1 SLC5A9 SLIT3 SPON2 SREBF2 STK32A STK32C STK40 SUCNR1 TAAR2 TAC4 TECTB TGM6 TLR4 TNXB TRPV4 VCL VKORC1L1 VWC2 WDR1 WFIKKN2 WNT2

Column: 41398_2019_451_MOESM2_ESM.xlsx-ST2-Unnamed_5
Caption: annotated results based on druggability (cf. “Definition of the druggable genome”). A total of 2**1**  Supplementary Tables 1-6
Genes (186): ACACB ACP2 ADAMTS3 ADK AHCY APOA1 ATP1B2 ATP2A2 ATP2C2 BAD BPNT1 BTN1A1 BTN3A1 BTN3A2 BTN3A3 C2 C4A C5AR1 C6orf15 CACNA1E CACNG2 CARM1 CARTPT CCL8 CD302 CDC25C CDH13 CDK14 CDK17 CFHR1 CFHR3 CHADL CHRD CNGA3 CNGA4 COL28A1 COL8A2 CRB1 CYP21A2 DAG1 DKK4 DNMT3B DPP6 EDEM2 EFNA5 EFNB3 EHMT2 EIF2AK3 EMILIN3 ENC1 ENOX1 EP300 EPX ESRRG EYS FCN1 FEN1 FES FGL2 FKBP2 FKBP9 FOS FURIN GFM1 GFRA3 GGT7 GLIPR1L1 GPC5 GPC6 GPR26 GPR27 GPR37 GPR85 GRM7 GUSB H3C12 H3C4 H4C11 H4C8 HAS3 HASPIN HFE HLA-B HMOX1 HP HSPA1A HSPA1B HSPA5 HSPD1 HSPH1 IK IL21 IMPG2 ISG15 ITPR3 KAT2B KCNB1 KCNG3 KCNK16 KCNK4 KDM1A KITLG KLHL29 KLHL32 KMO LAMP1 LCN1 LIMK1 LPO LRRN1 LTBP2 LY75 MAS1L MCHR1 MMP24 MPIG6B MR1 MUC5B NCR3 NEGR1 NEK6 NEU1 NOX4 NPFFR1 NPY2R NR1H3 NR4A2 NRBP1 NTM OLFM4 OPN3 OR11A1 OR14J1 OR2H2 OTOA OXER1 OXGR1 P2RX4 P2RX5 P2RX7 PCDHA2 PCSK5 PDIA6 PIP4K2C PLA2G1B PLAU PLXNB1 PPIF PPME1 PROC PROZ PSMB7 PTPN1 PTPRG PXDNL RAB35 RAD51 RAPGEF4 REG3A REV3L RPS6KL1 RSPO1 SCG3 SENP6 SERPING1 SLC5A9 SLIT3 SPON2 SREBF2 STK32A STK32C STK40 SUCNR1 TAAR2 TAC4 TECTB TGM6 TLR4 TNXB TRPV4 VCL VKORC1L1 VWC2 WDR1 WFIKKN2 WNT2

Column: 41398_2019_451_MOESM2_ESM.xlsx-ST3-SUPPLEMENTARY_TABLE_3_-_TOP_GENES_OTHERS
Caption: annotated results based on druggability (cf. “Definition of the druggable genome”). A total of 2**1**  Supplementary Tables 1-6
Genes (254): ABT1 ADAR AP3M1 ARB2A AREL1 ARFGEF2 ARHGAP15 AS3MT ASCC3 ASTN2 ATP13A4 AVIL BAG5 BAK1 BEND4 BMERB1 BOLL BTBD18 BTN2A1 BTN2A2 CARS1 CCDC71 CCDC9 CCHCR1 CDH9 CDSN CELF4 CHD6 CHD7 CIMIP7 CKB CLIC1 CLP1 CNNM2 COA8 COMMD7 COP1 COQ10B CSE1L CTDSP2 CTNND1 CTTNBP2 DCAF4L1 DCC DCDC1 DDAH2 DENND1A DENND1B DLST DNA2 DNAJB7 DNAJC24 ELP4 FADS1 FADS2 FAM120A FCF1 FH FHIT GSDME H2AC11 H2AC12 H2AC13 H2AC14 H2AC15 H2AC16 H2AC17 H2BC11 H2BC12 H2BC13 H2BC14 H2BC15 H2BC17 HMGN4 HPR HSPE1 HSPE1-MOB4 IGSF6 IHO1 IQCJ IQCJ-SCHIP1 KDM3A KIAA1143 KIF15 KLC1 KLF7 L3MBTL2 LARGE1 LIN28B LPIN3 LRFN5 LUZP1 LY6G6C MAD1L1 MAP7D1 MARS2 MAZ MCCD1 MED19 MEF2C MEGF11 METTL9 MICB MLEC MLF1 MOB4 MSH5 MTHFD1 MVP MYH15 MYO18A MYO6 MYRF NAA11 NAP1L4 NCOA2 NCOA6 NFAM1 NKAPL OGFRL1 OPA1 OR2B2 OR2B6 PAGR1 PAX5 PAX6 PCDH9 PCDHA1 PCDHA10 PCDHA11 PCDHA12 PCDHA13 PCDHA3 PCDHA4 PCDHA5 PCDHA6 PCDHA7 PCDHA8 PCDHA9 PCLO PCMTD1 PCNP PDP1 PGBD1 PHF2 PHLDA2 PIPOX PLCG1 PLCL1 PMFBP1 POM121L2 POU2F2 POU5F2 PRDM5 PROX2 PRRT2 PRSS16 PSORS1C1 PSORS1C2 RAB27B RABGEF1 RANGAP1 RBFOX1 RBM25 RBX1 RCN1 RERE RFTN2 ROBO2 RSRC1 RTN1 RUFY2 SAMD3 SAPCD1 SCAMP1 SDK1 SELENOH SELENOO SEMA6D SEZ6 SF3B1 SGO1 SHISA9 SHOX2 SIM1 SLC17A1 SLC25A17 SLC2A9 SLC30A9 SORBS3 SORCS3 SOX5 SPPL3 ST13 STAU1 SYNE2 SYT4 TBCA TCAIM TCF19 TCF4 TEF TENM2 TMEM106B TMEM161B TMEM200A TMEM258 TMEM42 TMEM64 TMX2 TOPAZ1 TRABD TRAPPC3 TRMT61A TSKU TUBGCP6 TXNL4B UNC119B VAX1 VWA7 VWC2L WASF3 XPNPEP3 YLPM1 YPEL4 ZC3H7B ZCCHC7 ZDHHC5 ZFYVE1 ZFYVE21 ZHX3 ZKSCAN3 ZKSCAN4 ZKSCAN7 ZKSCAN8 ZNF165 ZNF184 ZNF197 ZNF322 ZNF35 ZNF391 ZNF445 ZNF501 ZNF502 ZNF536 ZNF574 ZNF660 ZNF852 ZPBP ZSCAN12 ZSCAN16 ZSCAN23 ZSCAN31 ZSCAN9

Column: 41398_2019_451_MOESM2_ESM.xlsx-ST3-Unnamed_5
Caption: annotated results based on druggability (cf. “Definition of the druggable genome”). A total of 2**1**  Supplementary Tables 1-6
Genes (245): ABT1 ADAR AP3M1 ARB2A AREL1 ARFGEF2 ARHGAP15 AS3MT ASCC3 ASTN2 ATP13A4 AVIL BAG5 BAK1 BEND4 BMERB1 BOLL BTBD18 BTN2A1 BTN2A2 CARS1 CCDC71 CCDC9 CCHCR1 CDH9 CDSN CELF4 CHD6 CHD7 CIMIP7 CKB CLIC1 CLP1 CNNM2 COA8 COMMD7 COP1 COQ10B CSE1L CTDSP2 CTNND1 CTTNBP2 DCAF4L1 DCC DCDC1 DDAH2 DENND1A DENND1B DLST DNA2 DNAJB7 DNAJC24 ELP4 FADS1 FADS2 FAM120A FCF1 FH FHIT GSDME H2AC11 H2AC13 H2BC11 H2BC12 H2BC13 H2BC15 HMGN4 HPR HSPE1 HSPE1-MOB4 IGSF6 IHO1 IQCJ KDM3A KIAA1143 KIF15 KLC1 KLF7 L3MBTL2 LARGE1 LIN28B LPIN3 LRFN5 LUZP1 LY6G6C MAD1L1 MAP7D1 MARS2 MAZ MCCD1 MED19 MEF2C MEGF11 METTL9 MICB MLEC MLF1 MOB4 MSH5 MTHFD1 MVP MYH15 MYO18A MYO6 MYRF NAA11 NAP1L4 NCOA2 NCOA6 NFAM1 NKAPL OGFRL1 OPA1 OR2B2 OR2B6 PAX5 PAX6 PCDH9 PCDHA1 PCDHA10 PCDHA11 PCDHA12 PCDHA13 PCDHA3 PCDHA4 PCDHA5 PCDHA6 PCDHA7 PCDHA8 PCDHA9 PCLO PCMTD1 PCNP PDP1 PGBD1 PHF2 PHLDA2 PIPOX PLCG1 PLCL1 PMFBP1 POM121L2 POU2F2 POU5F2 PRDM5 PROX2 PRRT2 PRSS16 PSORS1C1 PSORS1C2 RAB27B RABGEF1 RANGAP1 RBFOX1 RBM25 RBX1 RCN1 RERE RFTN2 ROBO2 RSRC1 RTN1 RUFY2 SAMD3 SAPCD1 SCAMP1 SDK1 SELENOH SELENOO SEMA6D SEZ6 SF3B1 SGO1 SHISA9 SHOX2 SIM1 SLC17A1 SLC25A17 SLC2A9 SLC30A9 SORBS3 SORCS3 SOX5 SPPL3 ST13 STAU1 SYNE2 SYT4 TBCA TCAIM TCF19 TCF4 TEF TENM2 TMEM106B TMEM161B TMEM200A TMEM258 TMEM42 TMEM64 TMX2 TOPAZ1 TRABD TRAPPC3 TRMT61A TSKU TUBGCP6 TXNL4B UNC119B VAX1 VWA7 VWC2L WASF3 XPNPEP3 YLPM1 YPEL4 ZC3H7B ZCCHC7 ZDHHC5 ZFYVE1 ZFYVE21 ZHX3 ZKSCAN3 ZKSCAN4 ZKSCAN7 ZKSCAN8 ZNF165 ZNF184 ZNF197 ZNF322 ZNF35 ZNF391 ZNF445 ZNF501 ZNF502 ZNF536 ZNF574 ZNF660 ZNF852 ZPBP ZSCAN12 ZSCAN16 ZSCAN23 ZSCAN31 ZSCAN9

Column: 41398_2019_451_MOESM2_ESM.xlsx-ST4-SUPPLEMENTARY_TABLE_4_-_TOP_PROTEIN-CODING_GENES_IN_S-PREDIXCAN
Caption: annotated results based on druggability (cf. “Definition of the druggable genome”). A total of 2**1**  Supplementary Tables 1-6
Genes (37): BAG5 BTN1A1 BTN3A2 DHX38 ESR2 FAM120AOS GBP4 GPX1 H2AC15 HLA-DRB1 KLC1 LRFN5 MFF MYO18A NEGR1 PCMTD1 PGBD1 PPP3CC PRRC2A PRSS16 RBM25 RERE SLC30A9 SREBF2 THAP5 TLR4 TMEM33 TMX2 ZKSCAN3 ZKSCAN4 ZMYND8 ZNF165 ZNF184 ZSCAN16 ZSCAN23 ZSCAN31 ZSCAN9

Column: 41398_2019_451_MOESM2_ESM.xlsx-ST4-Unnamed_5
Caption: annotated results based on druggability (cf. “Definition of the druggable genome”). A total of 2**1**  Supplementary Tables 1-6
Genes (35): BAG5 BTN1A1 BTN3A2 DHX38 ESR2 FAM120AOS GBP4 GPX1 HLA-DRB1 KLC1 LRFN5 MFF NEGR1 PCMTD1 PGBD1 PPP3CC PRRC2A PRSS16 RBM25 RERE SLC30A9 SREBF2 THAP5 TLR4 TMEM33 TMX2 ZKSCAN3 ZKSCAN4 ZMYND8 ZNF165 ZNF184 ZSCAN16 ZSCAN23 ZSCAN31 ZSCAN9

Column: 41398_2019_451_MOESM2_ESM.xlsx-ST6-Unnamed_2
Caption: annotated results based on druggability (cf. “Definition of the druggable genome”). A total of 2**1**  Supplementary Tables 1-6
Genes (11): DHODH DIO2 FEN1 GRIK5 GRM5 GRM8 KMO NEGR1 NTRK2 TOP1 VRK2
